Paper: PMC11212735
Gene lists read by software from the paper's tables and supplementary files (Rummagene). Names were converted to human gene symbols, whatever the organism studied; row order is not kept.

Column: sciadv.adf3411.nxml-Table_2-Unnamed_0
Genes (9): RUNX1 FOXO1 SPI1 KLF9 RARA TF IRF9 JDP2 ETS2

Column: sciadv.adf3411_sm.pdf-23-Unnamed_0
Genes (26): DLX3 MYCN MSX2 CREB3L2 TF ASCL2 ARID3A DLX4 ESRRG DLX6 SOX14 PITX2 GRHL2 TFAP2A TFAP2C AHR GCM1 MAFF DLX5 FOXO6 TBX4 FOXO4 MAFK TBX5 PLAGL1 TWIST1
